Gene lists read by software from the paper's tables and supplementary files (Rummagene). Names were converted to human gene symbols, whatever the organism studied; row order is not kept.

Genes (7): GAPDH, IFIH1, IRF7, POLR3B, POLR3C, RIGI, TLR3
Column: hep-79-1421.nxml-TABLE_2-Gene

Paper: PMC11095861
